Source: Rummagene, which extracts columns of genes from supplementary tables. Genes are given as human symbols even where the study used another organism, and not in the table's order.

Genes (2354): A2M AAK1 ABCA1 ABCA6 ABCA9 ABCB1 ABCC1 ABCC5 ABCE1 ABCG1 ABHD12 ABHD17A ABHD17B ABHD2 ABHD3 ABI1 ABI2 ABL1 ABL2 ABRACL ACAA2 ACAP2 ACBD6 ACER3 ACP1 ACP5 ACSL3 ACSL5 ACTG1 ACTN2 ACVR1 ACYP2 ADA2 ADAM10 ADAM17 ADAM28 ADAM9 ADAMDEC1 ADAP2 ADCY3 ADCY7 ADH5 ADK ADM ADNP2 ADRB2 AFF1 AFF3 AFF4 AFG2A AGAP1 AGFG1 AGO2 AGO3 AGPAT4 AGPS AHCTF1 AHCYL1 AHI1 AHNAK AHR AHSA1 AIF1 AIMP1 AKAP13 AKAP9 AKIRIN1 AKIRIN2 AKR1A1 AKR1B1 ALCAM ALDH1A1 ALDH9A1 ALG13 ALG5 ALKBH7 ALOX5AP ALPK1 AMD1 AMPD3 ANAPC11 ANAPC16 ANGPTL4 ANKDD1A ANKH ANKIB1 ANKRD12 ANKRD17 ANKRD26 ANKRD28 ANKRD37 ANKRD42 ANKRD6 ANKS1A ANP32A ANP32B ANTXR1 ANTXR2 ANXA1 ANXA4 ANXA5 AP1B1 AP1G1 AP2A2 AP2B1 AP2M1 AP2S1 APBA1 APEX1 APLP2 APOC1 APOE APP APPL2 APRT ARAP2 ARB2A ARC ARF1 ARFGAP3 ARFGEF2 ARHGAP10 ARHGAP12 ARHGAP15 ARHGAP18 ARHGAP21 ARHGAP24 ARHGAP25 ARHGAP26 ARHGAP30 ARHGAP4 ARHGAP5 ARHGAP6 ARHGDIB ARHGEF12 ARID1B ARID4A ARIH1 ARL13B ARL15 ARL4C ARL6IP1 ARL6IP4 ARL6IP5 ARL8B ARLN ARMC2 ARMCX1 ARMH3 ARPC1B ARPC3 ARPC5 ARRDC3 ARSB ASAH1 ASAP1 ASH1L ASPH ASXL1 ATF3 ATF4 ATF5 ATF6 ATG2B ATG4B ATG4C ATG7 ATM ATOSA ATOX1 ATP11C ATP13A3 ATP1A1 ATP1B1 ATP1B3 ATP2A2 ATP2C1 ATP5F1C ATP5F1D ATP5IF1 ATP5MC1 ATP5MC2 ATP5MC3 ATP5ME ATP5MF ATP5MG ATP5MJ ATP5MK ATP5PB ATP5PD ATP5PF ATP5PO ATP6AP1 ATP6AP2 ATP6V0A1 ATP6V0B ATP6V0D1 ATP6V0E1 ATP6V1B2 ATP6V1F ATP6V1G1 ATP6V1H ATP8B4 ATP9B ATRN ATRX ATXN1 ATXN2 AUP1 AURKAIP1 AUTS2 AXL B2M B3GNT5 B4GALT1 BABAM2 BACH1 BAG1 BAG3 BAIAP2 BANF1 BAX BAZ1A BAZ2B BBLN BBS9 BCAP31 BCAR3 BCAS3 BCAT1 BCL2 BCLAF1 BET1L BEX4 BLNK BLOC1S1 BLOC1S6 BLTP3A BLTP3B BLVRA BLVRB BMP2 BMP2K BMPR2 BNC2 BPTF BRAF BRD2 BRI3 BSG BST2 BTBD9 BTG1 BTG2 BTK BTRC BUD23 BUD31 C12orf57 C19orf53 C1QA C1QB C1QC C1orf122 C1orf54 C2 C2CD5 C3AR1 C5AR1 C6orf62 C9orf78 CA13 CABLES1 CACUL1 CACYBP CALHM6 CALM1 CALM2 CALM3 CALR CALU CAMKMT CAMSAP2 CANX CAPG CAPZB CASP10 CAT CBLB CBX3 CCDC107 CCDC138 CCDC14 CCDC141 CCDC170 CCDC18 CCDC71L CCDC91 CCDC93 CCL13 CCL18 CCL2 CCL24 CCL3 CCL3L3 CCL4 CCL4L2 CCL8 CCNH CCNL1 CCNT2 CCNYL1 CCR1 CCSER1 CCT3 CCT4 CCT8 CD109 CD14 CD163 CD163L1 CD164 CD200R1 CD209 CD28 CD300A CD36 CD4 CD44 CD52 CD59 CD63 CD68 CD72 CD74 CD80 CD81 CD83 CD84 CD86 CD9 CDC14A CDC26 CDC42BPB CDC73 CDCP1 CDK19 CDKAL1 CDKN1A CDKN2AIP CDV3 CEBPB CEBPZ CELF1 CEMIP2 CENPC CEP83 CETP CFAP161 CFL1 CH25H CHCHD10 CHCHD2 CHD2 CHD7 CHD9 CHID1 CHKA CHLSN CHMP2A CHMP4A CHMP5 CHN2 CHORDC1 CHST11 CHST15 CHST7 CHSY1 CHSY3 CHURC1 CIAO2B CIB1 CIRBP CISD2 CITED2 CKLF CKS2 CLEC10A CLEC4E CLIC1 CLIC2 CLINT1 CLIP1 CLIP2 CLK1 CLMP CLN8 CLNS1A CLOCK CLTA CLTC CMIP CMKLR1 CMSS1 CMTM7 CNDP2 CNOT1 CNOT2 CNOT4 CNRIP1 CNTLN COLEC12 COLGALT1 COMMD10 COMMD6 COMT COPA COPE COPRS COPS9 COPZ1 CORO1B CORO1C COX14 COX17 COX20 COX4I1 COX5A COX5B COX6A1 COX6B1 COX6C COX7A2 COX7B COX7C COX8A COXFA4L3 CPEB3 CPEB4 CPED1 CPM CPNE8 CPVL CR1 CRADD CREB1 CREB5 CREBRF CREG1 CREM CRIM1 CRY1 CRY2 CRYL1 CSDE1 CSF1R CSGALNACT1 CSGALNACT2 CSNK1A1 CSPP1 CSRNP1 CST3 CSTB CTDNEP1 CTNNA1 CTNND1 CTR9 CTSA CTSB CTSC CTSD CTSH CTSL CTSS CTSZ CTTNBP2 CTTNBP2NL CUEDC1 CUL1 CUL3 CXCL1 CXCL12 CXCL16 CXCL2 CXCL3 CXCL8 CXCL9 CYB5D1 CYB5R4 CYBA CYBB CYCS CYFIP1 CYP20A1 CYP27A1 CYREN DAAM2 DAB2 DAD1 DAGLB DAPK1 DBI DBNL DCBLD2 DCSTAMP DCUN1D4 DDAH2 DDIT3 DDX17 DDX18 DDX21 DDX24 DDX27 DDX39A DDX39B DDX3X DDX3Y DDX46 DDX5 DEF8 DEK DENND1A DENND4C DENND5B DGLUCY DHRS9 DHX15 DHX35 DHX36 DHX9 DIAPH2 DIP2A DIP2B DIP2C DIPK2A DISC1 DISP1 DLGAP4 DMXL1 DMXL2 DNAAF9 DNAJA1 DNAJA4 DNAJB1 DNAJB11 DNAJB4 DNAJB6 DNAJC1 DNAJC13 DNAJC14 DNAJC15 DNAJC2 DNAJC5B DNASE1L3 DNASE2 DNM1 DNM1L DNMBP DNMT1 DNMT3A DNPH1 DNTTIP2 DOCK1 DOCK10 DOCK11 DOCK2 DOCK4 DOCK7 DOP1B DOT1L DPP7 DRAM1 DRAM2 DRAP1 DRC8 DSE DST DSTN DTNA DTNB DUSP1 DUSP2 DUSP23 DUSP5 DUSP6 DYNC1H1 DYNC1I2 DYNLRB1 DYNLT1 DYNLT3 DYRK1A E2F3 ECD ECPAS EDA EDF1 EEA1 EED EEF1G EEF2K EEPD1 EFR3A EGFL7 EGR1 EGR2 EGR3 EHBP1L1 EHMT1 EID1 EID3 EIF1AX EIF2AK1 EIF2B3 EIF2S2 EIF3D EIF3E EIF3G EIF3J EIF3K EIF4A1 EIF4A2 EIF4A3 EIF4E EIF4EBP1 EIF4G3 EIF4H EIF5 EIF5A ELF1 ELF2 ELL ELL2 ELMO1 ELOB ELOC EMB EML4 EMP1 EMP3 ENG ENO1 ENOSF1 ENPP2 ENSA ENTPD7 ENY2 EPAS1 EPB41L1 EPB41L2 EPB41L3 EPC2 EPHX1 EPN1 EPN2 EPS15 EPS8 ERH ERO1B ERP29 ESR1 ESYT2 ETF1 ETFB ETNK1 ETS2 ETV5 EVI5 EXD3 EXOC4 EXOC6 EXOC6B EXT1 EYA2 F13A1 FAAP20 FABP4 FABP5 FAM107B FAM110A FAM110B FAM133B FAM13A FAM168A FAM193A FAM20A FAM3C FAM50A FAM53C FAM91A1 FARP1 FAXDC2 FBP1 FBXL14 FBXL5 FBXO11 FBXO30 FBXW11 FBXW7 FCER1G FCGR1A FCGR2A FCGR2B FCGR3A FCGRT FCHO2 FCHSD2 FEM1B FEM1C FER FEZ2 FGD4 FGF13 FGFR1 FGL2 FHIT FILIP1L FIS1 FKBP4 FKBP5 FLI1 FMN1 FMNL2 FMNL3 FN3K FNDC3A FNIP2 FOLR2 FOSB FOSL1 FOXK2 FOXN3 FOXO1 FOXO3 FPR3 FRG1 FRMD4A FRMD4B FRS2 FRYL FTH1 FTL FUBP1 FUCA1 FUNDC2 FUOM FUS FYB1 G3BP1 GAA GAB1 GABARAP GABARAPL2 GABPB1 GADD45B GADD45G GAL3ST4 GALM GALNT1 GALNT2 GAPDH GAS2L3 GAS6 GAS7 GASK1B GATAD2A GATM GBE1 GBF1 GBP4 GCA GCHFR GCLC GCLM GCNA GEM GFOD1 GFPT1 GFRA2 GGTA1 GHITM GIPC1 GIPC2 GIT2 GLA GLIPR2 GLIS3 GLMP GLO1 GLRX GLRX3 GLRX5 GLS GLUD1 GLUL GM2A GNA13 GNAQ GNAS GNB1 GNB4 GNG12 GNPDA1 GOLGA4 GOLGB1 GOLIM4 GPATCH2 GPATCH2L GPNMB GPR137B GPR155 GPR183 GPR34 GPR42 GPRC5A GPX4 GRAMD1A GRAMD4 GRK2 GRN GSAP GSDMD GSN GSPT1 GSR GSTO1 GSTP1 GTF2A1 GTF2A2 GTF2B GTF3A GTF3C6 GTPBP4 GUSB GYPC GYS1 H2AJ H2AZ1 H2BC5 HACD2 HAGH HAPSTR1 HAS1 HBB HBEGF HCST HDAC9 HDGF HEATR5B HEBP1 HECTD1 HECTD2 HERC1 HERC4 HERC5 HERPUD1 HES1 HEXA HEXB HGF HHEX HIBCH HIF1A HIGD2A HINT1 HIPK1 HIPK3 HIVEP1 HIVEP2 HLA-A HLA-B HLA-DMA HLA-DMB HLA-DPA1 HLA-DPB1 HLA-DQA1 HLA-DRA HLA-DRB1 HLX HMGB1 HMGCS1 HMGN1 HMGN2 HMGN3 HMOX1 HNRNPA1 HNRNPA2B1 HNRNPAB HNRNPC HNRNPM HNRNPU HOMER1 HOMER3 HOOK2 HOOK3 HP1BP3 HPGDS HPS1 HRH1 HS2ST1 HS3ST1 HS3ST2 HSBP1 HSD3B7 HSP90AA1 HSP90AB1 HSP90B1 HSPA1A HSPA1B HSPA4 HSPA5 HSPA6 HSPA8 HSPA9 HSPB1 HSPD1 HSPE1 HSPE1-MOB4 HSPH1 HUWE1 ICAM1 ID2 IDH1 IDH2 IDH3G IDI1 IER2 IER3 IER3IP1 IER5 IER5L IFI16 IFI30 IFI44L IFI6 IFITM3 IFRD1 IFT88 IGF1 IGFBP4 IGFLR1 IGSF6 IL10 IL12RB2 IL13RA1 IL18 IL1A IL1RAP IL2RA IL4I1 IL4R IL6R IL6ST IL7R IMMP2L INO80 INPP1 INPPL1 INSIG1 INTS6 INVS IPMK IPO5 IPO7 IQCE IQCN IQGAP1 IQGAP2 IRAK2 IRS2 ISCU ISG15 ITFG1 ITFG2 ITGAM ITGAV ITGAX ITGB1 ITGB2 ITGB5 ITM2B ITPR2 ITPRIP ITPRIPL2 ITSN1 IVNS1ABP JAG1 JDP2 JMJD1C JPT1 JTB JUN JUNB JUND KANSL1L KAT2B KBTBD8 KCMF1 KCNJ5 KCNMA1 KCNMB4 KCTD12 KCTD3 KDELR1 KDM4B KDM6A KDM6B KHDRBS2 KHDRBS3 KIAA0232 KIAA1328 KIF13B KIF16B KIF1B KIFC3 KITLG KLF10 KLF12 KLF2 KLF3 KLF4 KLF6 KLF7 KLF9 KLHL15 KLHL18 KLHL21 KLHL24 KLHL6 KMO KMT2C KMT2E KPNA1 KPNA2 KPNA4 KRT10 KRTCAP2 KTN1 LACC1 LAIR1 LAMC1 LAMP1 LAMP2 LAMTOR1 LAMTOR2 LAMTOR3 LAMTOR5 LAP3 LAPTM5 LARGE1 LARP4 LARP4B LATS2 LCORL LDHA LDHB LDLRAD4 LGALS1 LGALS2 LGALS3 LGALS3BP LGALS9 LGMN LHFPL2 LHFPL6 LILRB4 LILRB5 LIN7C LINC02798 LIPA LITAF LMAN2 LMBR1 LMNA LMO4 LONRF3 LPAR6 LPCAT3 LPIN2 LPL LPP LRBA LRIF1 LRMDA LRP1 LRP12 LRPAP1 LRPPRC LRRC23 LRRC41 LRRC59 LRRC8C LSM3 LSM4 LSM5 LSM8 LSMEM1 LTC4S LUZP1 LY6E LY96 LYPLAL1 LYVE1 LYZ M6PR MACC1 MACF1 MAF MAF1 MAFB MAFF MAFG MAFK MAMDC2 MAML2 MAMLD1 MAN1A1 MAN1A2 MAN1C1 MAN2A1 MAN2B1 MANBA MAP2K2 MAP2K3 MAP2K5 MAP3K3 MAP4K3 MAP7 MAPK1 MAPK1IP1L MAPK6 MAPK8 MAPKAPK2 MAPRE2 MARCHF1 MARCHF6 MARCHF7 MARCKS MARCKSL1 MARK3 MAST2 MAT2A MB21D2 MBD5 MBNL1 MBOAT1 MCC MCF2L2 MCL1 MCM5 MCOLN1 MCTP1 MCTS1 MCU MCUB MDH1 ME1 MECP2 MED10 MED29 MEF2A MEF2C MERTK METAP1 METAP2 METRNL METTL15 MFHAS1 MFSD1 MFSD12 MFSD2A MGA MGAT1 MGAT4A MGAT5 MGMT MGST2 MGST3 MICOS10 MICOS13 MIDN MIOS MITF MKLN1 MKNK1 MKRN1 MLEC MLF1 MLF2 MLLT10 MMP12 MMP14 MMP19 MMP9 MOB1A MOB1B MOB3B MOB3C MON2 MORF4L2 MPC2 MPDU1 MPEG1 MPHOSPH8 MPP1 MPPED2 MRAS MRC1 MRPL11 MRPL18 MRPL20 MRPL41 MRPL51 MRPL52 MRPS18C MRPS21 MS4A4A MS4A4E MS4A6A MS4A7 MSH3 MSH6 MSN MSR1 MSRB2 MT-ATP6 MT-CO1 MT-CO2 MT-CO3 MT-CYB MT-ND1 MT-ND2 MT-ND3 MT-ND4 MT-ND4L MT-ND5 MT-ND6 MTHFD2L MTMR2 MTSS1 MVB12B MXD4 MYADM MYC MYDGF MYL12A MYL12B MYLIP MYO10 MYO1E MYO1F MYO5A MZT2B NAA15 NAA50 NAALADL2 NABP1 NAGK NAIP NAMPT NANS NARS2 NASP NAV2 NBDY NBEA NBN NCEH1 NCF4 NCKAP5 NCOA1 NCOA2 NCOA4 NDUFA1 NDUFA11 NDUFA12 NDUFA2 NDUFA3 NDUFA6 NDUFA7 NDUFAB1 NDUFAF3 NDUFAF8 NDUFB1 NDUFB10 NDUFB2 NDUFB3 NDUFB4 NDUFB5 NDUFB7 NDUFC1 NDUFC2 NDUFS5 NDUFS7 NDUFS8 NDUFV2 NEDD8 NEK10 NEK6 NENF NEU1 NFATC1 NFATC3 NFIA NFIC NFIL3 NFKB1 NFKBIA NFKBID NFKBIE NGLY1 NHSL1 NICOL1 NINJ1 NIPBL NIPSNAP2 NMT1 NOL10 NOL7 NOP10 NOP53 NOTCH2 NPAS3 NPC1 NPC2 NPHS1 NPL NPLOC4 NPM1 NQO2 NR1D2 NR1H3 NR3C1 NR3C2 NR4A1 NR4A2 NR4A3 NRARP NRIP1 NRIP3 NRP1 NRP2 NSMCE2 NSRP1 NT5C2 NTAN1 NUBP1 NUBPL NUCB1 NUCKS1 NUDC NUDT4 NUDT9 NUFIP2 NUP153 NUP188 NUP58 NUP98 NXF1 OAZ1 OAZ2 ODC1 OGFRL1 OGT OLFML2B OPA1 OPHN1 OPN3 OSBPL1A OSBPL3 OSGIN1 OST4 OSTC OTUD1 OTUD4 OTULINL P2RY13 P2RY14 P3H2 P4HA1 PA2G4 PACSIN2 PAFAH1B1 PALS1 PAM PANX1 PAPSS2 PARK7 PARP8 PAXBP1 PBDC1 PBRM1 PCBD1 PCBP3 PCCA PCF11 PCGF5 PCM1 PCNX4 PDAP1 PDCD6 PDE4D PDE4DIP PDE7B PDE8A PDGFA PDGFB PDGFC PDIA3 PDIA4 PDIA6 PDK4 PDPR PDS5B PDXK PEAK1 PEBP1 PELI1 PEPD PER1 PER2 PER3 PFDN2 PFN1 PGAP1 PGD PGLS PGRMC1 PHACTR1 PHACTR4 PHB2 PHC2 PHF20 PHKB PHLDA1 PHLDA2 PHLDB1 PHPT1 PHTF1 PHTF2 PHYH PIAS1 PIAS2 PICALM PID1 PIK3CA PIK3CG PIK3R1 PIKFYVE PITPNB PKN1 PLA2G15 PLA2G2D PLA2G4C PLA2G7 PLAA PLAAT3 PLAU PLAUR PLCL1 PLD3 PLEC PLEK PLEKHA1 PLEKHG2 PLEKHG5 PLEKHM2 PLEKHO1 PLEKHO2 PLIN2 PLPBP PLTP PLXDC2 PLXNA2 PLXND1 PMM2 PMP22 PMVK PNP PNPLA2 PNPLA8 PNRC2 POGZ POLA1 POLD4 POLG2 POLR1H POLR2A POLR2B POLR2F POLR2J POLR2K POLR2L POMP POR PPA1 PPARD PPARG PPDPF PPFIBP2 PPIB PPIG PPIL4 PPIP5K2 PPM1L PPP1CA PPP1CB PPP1CC PPP1R10 PPP1R12B PPP1R13B PPP1R14B PPP1R15A PPP1R15B PPP2R2A PPP2R2D PPP3CA PPP3R1 PPP6R3 PPT1 PPTC7 PRCP PRDM1 PRDX1 PRDX3 PRDX5 PRDX6 PRELID1 PRIM2 PRKCA PRKCG PRKCI PRKN PRMT1 PRMT2 PRMT9 PRNP PROS1 PRPF18 PRPF38B PRR5 PRRC2B PRXL2A PRXL2C PSAP PSD3 PSENEN PSMA1 PSMA4 PSMA5 PSMA6 PSMA7 PSMB1 PSMB10 PSMB2 PSMB6 PSMB8 PSMB9 PSMC2 PSMD1 PSMD12 PSMD14 PSMD7 PSMD8 PSMD9 PSME1 PSME2 PSME4 PSMF1 PSMG2 PSPC1 PTAFR PTER PTGER4 PTGES3 PTGR1 PTK2 PTPMT1 PTPN1 PTPN12 PTPRE PTPRM PTRHD1 PUM1 PURB PXDC1 PYCARD QKI QTMAN RAB10 RAB13 RAB1A RAB21 RAB22A RAB2A RAB31 RAB32 RAB3GAP1 RAB5A RAB5C RAB7A RAB7B RAB8A RAB8B RABEP1 RABGEF1 RAD51B RAF1 RALA RALBP1 RALY RAN RANBP1 RANBP2 RANBP9 RAP1B RAP2A RAP2B RAPGEF2 RAPH1 RARRES1 RASA2 RASAL2 RASGEF1B RASGRP3 RASSF8 RB1 RBBP6 RBCK1 RBM25 RBM39 RBM47 RBM6 RBMS1 RBMX RBPJ RBX1 RC3H1 RCAN1 RCHY1 RCOR1 RDH10 REEP5 RELL1 RELT REPS1 RER1 RERE RFX2 RFX3 RGCC RGL1 RGS1 RGS10 RGS19 RGS2 RHEB RHOA RHOB RHOBTB1 RHOBTB3 RHOU RIC8A RIC8B RIF1 RIPK1 RIPOR1 RIT1 RLF RLIM RNASE1 RNASE6 RNASEH2C RNASET2 RND3 RNF130 RNF145 RNF149 RNF150 RNF213 RNF216 RNF217 RNF7 RNGTT ROCK1 ROCK2 RPGR RPL10 RPL12 RPL13 RPL13A RPL15 RPL17 RPL19 RPL26 RPL27A RPL3 RPL30 RPL31 RPL36A RPL36AL RPL38 RPL7 RPLP0 RPLP1 RPS12 RPS15 RPS17 RPS18 RPS19 RPS19BP1 RPS20 RPS23 RPS25 RPS27A RPS27L RPS28 RPS4X RPS4Y1 RPS6KA2 RPS6KA3 RPSA RPSA2 RRBP1 RRP12 RTCB RTN1 RTN3 RTN4 RTRAF RUBCNL RUNDC3B RUNX1 RUVBL2 RYR1 S100A11 SACS SAMD4A SAMD4B SAMHD1 SAP130 SAP18 SARAF SASH1 SBF2 SCAF11 SCAF4 SCAF8 SCAMP2 SCAND1 SCAPER SCARB1 SCARB2 SCML1 SCML2 SCN9A SCP2 SCPEP1 SDC3 SDC4 SDCBP SDF2L1 SDHB SDHD SDS SDSL SEC11A SEC11C SEC14L1 SEC16A SEC24B SEC31A SEC61G SEL1L SELENOH SELENOK SELENOP SELENOW SEM1 SEMA4A SENP5 SENP6 SENP7 SEPTIN10 SEPTIN11 SERBP1 SERF2 SERINC5 SERPINB6 SERPING1 SERPINH1 SERTAD1 SERTAD2 SESN1 SESN3 SESTD1 SET SETD3 SETDB2 SF3B5 SF3B6 SFMBT1 SFMBT2 SFPQ SGK1 SGMS1 SGPL1 SH2B3 SH3BGRL SH3BGRL3 SH3BP5 SH3GLB1 SH3PXD2A SH3PXD2B SH3RF1 SHB SHLD2 SHMT1 SIGLEC1 SIGLEC12 SIK1 SIK2 SIK3 SIN3A SIPA1L1 SIPA1L2 SIRT1 SIVA1 SKAP2 SKI SKIC8 SKP1 SLAMF7 SLAMF8 SLBP SLC11A2 SLC12A2 SLC15A3 SLC16A1 SLC16A10 SLC16A3 SLC17A5 SLC18B1 SLC1A3 SLC20A1 SLC20A2 SLC25A13 SLC25A33 SLC25A44 SLC25A5 SLC27A4 SLC29A3 SLC2A13 SLC2A9 SLC30A1 SLC30A7 SLC31A1 SLC31A2 SLC35F5 SLC36A1 SLC37A2 SLC38A2 SLC38A6 SLC39A10 SLC39A12 SLC3A2 SLC40A1 SLC41A2 SLC43A3 SLC45A4 SLC46A3 SLC4A7 SLC5A3 SLC71A2 SLC7A8 SLC8A1 SLC9A9 SLCO2B1 SLF2 SLFN11 SLFN5 SLIRP SMAP2 SMARCA2 SMCO4 SMDT1 SMIM14 SMIM26 SMIM3 SMOX SMPDL3A SMS SMURF1 SMURF2 SMYD3 SNAP29 SNAPC1 SND1 SNF8 SNRPB SNRPB2 SNRPC SNRPD1 SNRPD2 SNRPD3 SNRPE SNRPF SNRPG SNU13 SNX10 SNX13 SNX2 SNX24 SNX25 SNX29 SNX3 SNX5 SNX6 SNX8 SNX9 SOAT1 SOCS3 SOCS6 SOD1 SOD2 SON SORCS2 SOS1 SOX5 SP4 SPAG7 SPAG9 SPART SPATS2L SPCS1 SPDYA SPI1 SPIDR SPIN1 SPINT2 SPIRE1 SPP1 SPPL3 SPRED1 SPRY2 SPTLC3 SQSTM1 SREBF1 SREK1 SRFBP1 SRGAP1 SRGAP2 SRGAP2B SRGAP2C SRGAP3 SRGN SRP14 SRP9 SRRM2 SRSF3 SRSF4 SRSF7 SSB SSBP1 SSBP2 SSNA1 SSR1 SSR2 SSR3 SSR4 ST18 ST3GAL1 ST3GAL6 ST6GAL1 ST6GALNAC3 STAB1 STAG1 STARD13 STAT1 STAU1 STAU2 STEAP1B STIP1 STK10 STK17A STK17B STK3 STK35 STMN1 STOM STOML2 STON2 STRN3 STX4 STX5 STX7 STX8 STXBP5 SUB1 SUCLG1 SUCLG2 SUFU SUMF1 SUMO1 SUMO2 SUPT16H SUPT3H SUPT5H SYNCRIP SYNGR2 SYNJ1 SYT1 TAF10 TANC2 TANGO2 TANK TASOR TASOR2 TAX1BP3 TBC1D12 TBC1D14 TBC1D22A TBC1D5 TBC1D9 TBCA TBCB TBCD TBL1XR1 TBXAS1 TCEA1 TCEAL9 TCERG1 TCF12 TCF4 TCOF1 TCP1 TDRD10 TEC TECR TENT4A TENT5A TESK2 TET2 TEX14 TFAP2C TFCP2 TFEB TFRC TGFA TGFB1 TGFB2 TGFBI TGFBR1 TGIF1 TGM2 TGOLN2 THAP2 THAP4 THBD THOC7 THRB TIAM1 TIMM13 TIMM8B TIMP2 TIPARP TIPRL TLE4 TLE5 TLNRD1 TLR1 TLR2 TLR4 TLR5 TLR7 TM4SF19 TM9SF3 TMA7 TMBIM1 TMBIM6 TMC6 TMCC1 TMED10 TMED5 TMED9 TMEM106A TMEM117 TMEM135 TMEM147 TMEM14C TMEM165 TMEM176A TMEM176B TMEM192 TMEM208 TMEM220 TMEM230 TMEM256 TMEM258 TMEM26 TMEM273 TMEM37 TMEM50A TMEM51 TMEM59 TMEM63B TMEM65 TMEM70 TMEM94 TMSB10 TMSB4X TMT1A TNF TNFAIP3 TNFRSF10D TNFRSF14 TNFRSF21 TNFRSF25 TNFRSF9 TNFSF13B TNFSF15 TNRC18 TNRC6A TNS1 TNS3 TOB2 TOMM5 TOMM6 TOMM7 TOP1 TOR1AIP1 TPCN1 TPI1 TPM4 TPMT TPP1 TPP2 TPR TPRKB TPST2 TPT1 TRA2B TRAF1 TRAK1 TRAPPC1 TRAPPC2L TRAPPC9 TREM2 TRIB1 TRIM14 TRIM28 TRIM37 TRIO TRIP12 TRMT1 TRMT112 TRPM2 TSC22D1 TSC22D2 TSC22D3 TSHZ3 TSLIG1 TSPAN3 TSPAN4 TSPYL1 TSPYL2 TTC28 TTC3 TTC7B TTLL5 TTN TTYH3 TUBA1A TUBA1C TUBB TUBB4B TUBB6 TULP2 TUT7 TWF2 TXK TXN2 TXNDC16 TXNDC17 TXNIP TXNL4A TXNRD1 TYMP TYROBP U2AF1 UAP1 UBA2 UBAP1 UBASH3B UBB UBC UBD UBE2D1 UBE2D3 UBE2E1 UBE2E2 UBE2E3 UBE2G1 UBE2L3 UBE2M UBE2N UBE2Q1 UBE2R2 UBE3A UBL3 UBL5 UBR1 UBR2 UBR3 UBR4 UBR5 UBXN1 UCP2 UFL1 UFM1 UGCG UGP2 ULK4 UNC13B UNC5C UNC93B1 UQCC5 UQCR10 UQCR11 UQCRB UQCRFS1 UQCRH UQCRQ URI1 USF2 USP12 USP14 USP15 USP32 USP34 USP36 USP37 USP7 USP9X USP9Y UST UTRN UVRAG UXT VAMP8 VAPA VCP VDAC1 VDAC2 VDAC3 VIM VMO1 VMP1 VNN1 VPS13B VPS28 VPS29 VPS8 VSIG4 VTI1B WAPL WASHC2A WASHC4 WASL WDFY2 WDFY3 WDPCP WDR26 WDR36 WDR37 WDR43 WDR45B WDR47 WDR55 WDR7 WDR70 WDR74 WDR83OS WDR91 WHRN WLS WNT2B WSB1 WWC2 WWOX WWP1 XPO4 XPR1 YBX1 YBX3 YES1 YIPF6 YLPM1 YPEL5 YTHDC2 YTHDF3 YWHAE YWHAG YWHAH YWHAZ ZBTB1 ZBTB2 ZBTB20 ZBTB43 ZC3H12C ZC3HAV1 ZCCHC14 ZCCHC2 ZDHHC14 ZEB2 ZFAND2A ZFAND3 ZFAND5 ZFC3H1 ZFHX3 ZFP36 ZFP36L1 ZFP36L2 ZFYVE16 ZFYVE28 ZHX2 ZMAT1 ZMAT2 ZMYM2 ZMYND11 ZNF106 ZNF124 ZNF141 ZNF207 ZNF267 ZNF274 ZNF331 ZNF33A ZNF407 ZNF410 ZNF438 ZNF487 ZNF516 ZNF532 ZNF609 ZNF618 ZNF644 ZNF655 ZNF704 ZNF706 ZNF800 ZNFX1 ZNHIT1 ZSWIM6 ZZEF1
Column: CAS-9999-0-s002.xlsx-Table_S6-Unnamed_2

Paper: PMC13458098 (part 2 of 4)
